Paper: PMC6359777
Gene lists read by software from the paper's tables and supplementary files (Rummagene). Names were converted to human gene symbols, whatever the organism studied; row order is not kept.

Column: 13148_2018_603_MOESM1_ESM.docx-0-Gene_symbol
Caption: Total mRNA from spinal cord tissues from **1**  Table S1. Primers for real-time PCR. (DOCX 18 kb)
Genes (11): HSPB7, MAP2K2, TRIM4, SMPD3, TLR1, GAPDH, SCT, GNAS, EGFR, CALCOCO2, MAGT1
